Paper: PMC8034943
Gene lists read by software from the paper's tables and supplementary files (Rummagene). Names were converted to human gene symbols, whatever the organism studied; row order is not kept.

Column: aging-13-202670-s005.docx-0-Supplementary_Table_4_1_Genes_associated_with_InfiltrationScore_in_blue_module
Caption: symbol screened from all the modules and their correlation P values were listed in **Supplementary Table 4**
Genes (25): CLEC7A, CSF2RB, CXCL5, CYBB, DOCK8, DSE, EVI2A, FPR3, FYB1, GEM, HLA-DRA, HRH1, KCTD12, LCP2, LUM, LXN, MNDA, P2RY13, PTGS1, PTPRC, RCSD1, SLC9A9, ST8SIA4, TNFSF13B, ZEB2

Column: aging-13-202670-s005.docx-1-Supplementary_Table_4_10_Genes_associated_with_MAIT_in_green_module
Caption: symbol screened from all the modules and their correlation P values were listed in **Supplementary Table 4**
Genes (6): DCN, FMNL3, GNG2, GPX8, PMP22, THBS2

Column: aging-13-202670-s004.docx-0-Gene
Caption: All the differentially expressed genes (DEGs) were listed in **Supplementary Table 3**
Genes (224): A4GNT, ACSS1, ADGRE5, AFAP1, AKT3, ALOX5, AMPD3, ANTXR1, ANXA4, APOBEC3D, APOBEC3G, APOL4, ARAP2, ARID5B, ARNT2, B3GALNT1, B3GNT9, BACE2, BICC1, BIRC3, BTC, C14orf132, CARD6, CARMIL1, CAV1, CAV2, CCNG2, CD3G, CDC42BPG, CDCP1, CDH11, CERCAM, CERKL, CGAS, CHST11, CHSY1, CIP2A, CLDN11, CLEC7A, CLIC2, COL12A1, COL3A1, COL6A3, COL8A2, CRMP1, CSF1, CSF2RB, CTNND2, CTSS, CTTNBP2NL, CXCL5, CXCL6, CYBB, CYP2D6, CYP2S1, DAB2, DCN, DIO3, DKK4, DOCK10, DOCK8, DPYD, DSE, DSEL, DSG2, EDIL3, EEIG2, EFNB1, ELF4, ELK3, ELOVL7, EPHA3, EPHB6, EVC, EVI2A, FCGR2A, FILIP1L, FMNL3, FPR3, FRMD6, FUT4, FYB1, FZD1, FZD7, GAL3ST4, GALNT7, GAS7, GEM, GLIS3, GLS, GNB4, GNG2, GPR34, GPRC5B, GPX8, GRAMD1B, GUCY1A1, GUCY1B1, HEG1, HIF1A, HLA-DRA, HOXB5, HRH1, IFI16, IL1B, IL27RA, IQGAP1, IRF8, ITPRIPL2, JAK2, KCTD12, LARP6, LCP2, LDAF1, LIFR, LIMA1, LPAR5, LPCAT4, LRRC17, LTBP2, LUM, LXN, MAML2, MAP1LC3A, MATN2, MCUB, MFSD6, MICB, MMP14, MNDA, MSRB3, MTCL1, MTHFD2, MUC1, MXRA5, NCEH1, NCOA7, NEO1, NIBAN2, NOTCH2, NUAK1, OGFRL1, OLFML1, P2RY13, PAPLN, PCDH17, PDGFRA, PF4V1, PIMREG, PLS1, PLSCR1, PLXDC2, PMAIP1, PMEPA1, PMP22, POGLUT3, PPP1R18, PPP2R3A, PRKX, PTGS1, PTPRC, PTPRE, RAB23, RAB8B, RASA3, RAVER2, RBMS2, RCSD1, RUNX1, SAMD9, SAMD9L, SCD5, SEMA5A, SEMA6A, SERPINH1, SFXN3, SH3RF1, SKAP1, SLC12A8, SLC25A24, SLC49A3, SLC66A3, SLC6A13, SLC7A7, SLC9A9, SLIT2, SMIM24, SOCS1, SPIN4, SPINT1, SPINT2, SPRED1, SSC5D, SSPN, ST8SIA4, STK17B, SULF1, SWAP70, SYK, TGFA, THBS2, TIMP2, TLR5, TMEM229B, TNFSF10, TNFSF13, TNFSF13B, TPBG, TPM1, TPM4, TWSG1, UBASH3B, UNC5B, VASH1, VCAM1, VCL, VNN2, WDFY3, WIPF1, ZDHHC13, ZEB2, ZFP30, ZNF14, ZNF738
